Paper: PMC7236817
Gene lists read by software from the paper's tables and supplementary files (Rummagene). Names were converted to human gene symbols, whatever the organism studied; row order is not kept.

Column: v1.xml-Table_1-OfficialIUPHARReceptorName
Genes (24): ACKR1, ACKR2, ACKR3, ACKR4, ACKR5, CCR1, CCR10, CCR2, CCR3, CCR4, CCR5, CCR6, CCR7, CCR8, CCR9, CX3CR1, CXCR1, CXCR2, CXCR3, CXCR4, CXCR5, CXCR6, GPR4, XCR1
